Gene lists read by software from the paper's tables and supplementary files (Rummagene). Names were converted to human gene symbols, whatever the organism studied; row order is not kept.

Genes (5): FUT1, HPR, KDM5D, C4B, PGRMC1
Column: microorganisms-07-00682.nxml--Unnamed_0

Paper: PMC6955875
